Gene lists read by software from the paper's tables and supplementary files (Rummagene). Names were converted to human gene symbols, whatever the organism studied; row order is not kept.

Genes (8): FGF12 INA MBOAT2 OAS2 PHYHIPL RIC3 SEZ6L ZNF382
Column: Table3.DOCX-0-Gene
Caption: Click here for additional data file

Paper: PMC8786741
